Paper: PMC8872748
Source: Rummagene, which extracts columns of genes from supplementary tables. Genes are given as human symbols even where the study used another organism, and not in the table's order.

Column: jrd-68-030.nxml--Function
Caption: significantly lower in all induced-parturition groups, except for four genes in the TABET groups (**Table 3**)  Differential expression of interferon-stimulated genes in the transcriptome analysis of caruncle tissuePG groupG1P21)G1P32)IFI35IFIT1IFIT3IFITM1IFITM3IRF1IRF9MX1OAS1XPSMB8TAP1
Genes (12): FITM2, IFNGR1, JAK1, IFNGR2, JAK2, STAT1, IFNAR2, STAT2, IFNG, IFNLR1, PIAS1, SOCS1

Column: jrd-68-030.nxml--Gene_symbol
Genes (10): TAP1, IFIT3, IRF1, IFIT1, PSMB8, IFITM1, MX1, IRF9, IFITM3, IFI35
